Paper: PMC7982659
Source: Rummagene, which extracts columns of genes from supplementary tables. Genes are given as human symbols even where the study used another organism, and not in the table's order.

Column: fgene-12-627623.nxml--Gene_name
Caption: antimicrobial peptide (CAMP) having the highest experimental log ratio value as identified through IPA (**Table 6**)  Ingenuity Pathway Analysis (IPA) list of genes predicted to affect viral infection in Cluster A compared with B and CCAMPLTFPGLYRP1EFNB2©ORM1RETNLCN2MMP9BPIALOX5CD36HPCEBPECHRM3THBDP2RX1P2RY2ALPLIL18R1S100A8CACNA2D4MGAMNRG1EFHC2VCANGCH1CLEC4AIRS2TCN1CFBVLDLRS100A9ATG16L2CLEC4EMRC1VDRDUSP16ZFHX3CBLMAOAPADI4FCGR1ADCBLD1ACTN1ITGAMNHSL2ALOX5APS100A12
Genes (26): ADGRA1, ANK1, CD163L1, CD1E, CHCHD6, CXCL12, CYGB, ENPP1, GABRD, GATA2, GCSAML, GZMB, HRH4, KCNIP3, KCNQ4, KLHDC8A, LARP6, LY6G6C, NRIP3, PRG3, RTN4RL1, SEMA3G, SLC6A15, TAC3, TGFB2, WNT5A

Column: fgene-12-627623.nxml--Genes_in_dataset
Genes (47): ACTN1, ALOX5, ALOX5AP, ALPL, ATG16L2, BPI, CACNA2D4, CAMP, CBL, CD36, CEBPE, CFB, CHRM3, CLEC4A, CLEC4E, DCBLD1, DUSP16, EFHC2, FCGR1A, GCH1, HP, IL18R1, IRS2, ITGAM, LCN2, LTF, MAOA, MGAM, MMP9, MRC1, NHSL2, NRG1, ORM1, P2RX1, P2RY2, PADI4, PGLYRP1, RETN, S100A12, S100A8, S100A9, TCN1, THBD, VCAN, VDR, VLDLR, ZFHX3
